Paper: PMC5762320
Gene lists read by software from the paper's tables and supplementary files (Rummagene). Names were converted to human gene symbols, whatever the organism studied; row order is not kept.

Column: oncotarget-08-111271-s002.xlsx-SW780-Unnamed_2
Caption: in expression in bladder TICs isolated from SW780, HT-1376, T24, and 5637, respectively (p<0.05; **Supplementary Table 2**)
Genes (30): ADAMTS14 ADTRP ANK1 BCHE BCL2L14 BEST3 C1QTNF7 CD99L2 CNKSR3 CNR1 DMTN FKBP5 GK2 HOXC4 ICAM2 LCK MAGEA12 MT1M MYO5B NCALD NOS1AP OR8J1 PAEP PRR15L RNF41 SART1 SLC18A2 TEDC1 TRIM5 UHRF1

Column: oncotarget-08-111271-s002.xlsx-SW780-Unnamed_9
Caption: in expression in bladder TICs isolated from SW780, HT-1376, T24, and 5637, respectively (p<0.05; **Supplementary Table 2**)
Genes (125): ABCE1 ACTN4 ADAM7 AEBP2 ALG3 ANKRD13A ANKRD28 ARL13B ASB11 ATF3 ATP6V1G2 ATP8B4 AZIN1 BCLAF1 CACYBP CAPRIN2 CARM1 CASP3 CCDC43 CDCA7L CDH2 CEP152 CEP55 CIMAP2 CLPTM1 CLU CNOT3 COP1 CRISPLD1 CT45A2 CTNNA1 CTNNB1 DGCR8 DHX9 DIS3 DIS3L2 DNAJC14 EDEM3 ERBIN F3 FAM3D FLII GART GAS7 GLYAT GOLM2 HAUS6 HAVCR1 HEPHL1 HERC6 HMCN1 HMMR HPGD IL4 IMPA1 INO80D INTS14 ITGB1 ITSN2 KCNIP1 KIF27 LIMA1 LNX2 LRRCC1 MAGED2 MB21D2 MED14 MOCS1 MS4A2 MYC NAA16 NANOS1 NCAPD3 NCAPG NEK7 NLRP7 NONO NPRL3 NXF2 OGN OPA1 OR4C16 P2RX5 PHF6 PIK3R1 PKP2 PLAGL1 PPIP5K2 PRMT3 PRRG1 RANBP17 RBM12 RBP2 RECQL RFLNA RGS8 S1PR5 SCML1 SEPTIN7 SF3B1 SLC16A3 SLC39A6 SLC6A8 SMIM43 SPAST SSX2IP STK26 SUCO SYPL1 SYT5 TAS2R41 TBR1 TBX5 TCHP TNIP3 TRIQK UBE3A UCHL1 VCF2 WEE2 XPO5 ZBTB11 ZNF146 ZNF512 ZNF614

Column: oncotarget-08-111271-s002.xlsx-HT-1376-Unnamed_2
Caption: in expression in bladder TICs isolated from SW780, HT-1376, T24, and 5637, respectively (p<0.05; **Supplementary Table 2**)
Genes (39): ADAM7 ADGRF1 APOB C16orf78 C5AR1 CHST3 DGCR8 DHRS9 DNAH12 DNAH9 DYNLT2 EYS FMN2 GLIPR1L1 GRIA4 HTR1B INSRR IPO11 LTB MCHR2 NKG7 NPAS3 OR2T27 OR6A2 PLA2G4C PNLDC1 PTPN20 RTP1 SAA2 SLCO1A2 SLIT1 TAS2R8 TMEM114 TNFRSF9 TPD52L3 TRPC4 URB1 USP2 ZHX1

Column: oncotarget-08-111271-s002.xlsx-HT-1376-Unnamed_9
Caption: in expression in bladder TICs isolated from SW780, HT-1376, T24, and 5637, respectively (p<0.05; **Supplementary Table 2**)
Genes (27): AMOT ATP10B B4GALNT2 CARM1 CATSPERT CDKL4 CNN2 CPA4 DCSTAMP DMGDH ERBIN GPSM1 GTF2E1 JAKMIP2 KCNE1 KLF11 LCA5L LRRC71 MFAP2 OR10G9 OR1K1 POTEC PXT1 ROBO2 SLC4A9 STOM TNFAIP2

Column: oncotarget-08-111271-s002.xlsx-T24-Unnamed_2
Caption: in expression in bladder TICs isolated from SW780, HT-1376, T24, and 5637, respectively (p<0.05; **Supplementary Table 2**)
Genes (19): BAX DAD1 EML2 ETS1 H1-2 H1-3 H2AC20 HIRA HSPA5 LMNB1 MAGOH PIP5K1A SCRN1 SUCLG2 TAOK1 TNKS2 WLS WSB1 YAP1

Column: oncotarget-08-111271-s002.xlsx-T24-Unnamed_9
Caption: in expression in bladder TICs isolated from SW780, HT-1376, T24, and 5637, respectively (p<0.05; **Supplementary Table 2**)
Genes (25): APP ASS1 ATP2A2 CPS1 CXADR CYP1B1 FBN1 GAL MAGEB2 MLLT10 MSL1 NCOA7 NPTX1 NTS OLR1 PCSK9 PLAC8 PTGS2 QTMAN RPS6 S100A4 S100P SETD5 SLC27A2 WDR3

Column: oncotarget-08-111271-s002.xlsx-5637-Unnamed_2
Caption: in expression in bladder TICs isolated from SW780, HT-1376, T24, and 5637, respectively (p<0.05; **Supplementary Table 2**)
Genes (33): ALOX5AP ARPC3 BLMH BORA C5orf46 CKAP2L CLASP2 CMPK1 COL13A1 DNAJC19 EPGN FADD FAM229B GSPT2 H2AC20 H2BC9 IL23A IL37 KRT6B MAGOH MT1X NDUFB1 NDUFB3 NUCKS1 PDGFC PIN4 PNMA2 RPL35A RPS25 SERPINA1 TFRC UBE2K UNG

Column: oncotarget-08-111271-s002.xlsx-5637-Unnamed_9
Caption: in expression in bladder TICs isolated from SW780, HT-1376, T24, and 5637, respectively (p<0.05; **Supplementary Table 2**)
Genes (35): AQP3 ASS1 ATF3 B3GNT7 BACH2 CDKN2B CLDN4 CREBRF CYP1A1 DAPP1 EGR1 EHF ELF3 GALNT5 H2BC21 IL1RN IL36G ITGB4 KRT23 LRRN1 MTUS1 MUC16 MUC4 NUP210 OVOL1 PTGS2 SAV1 SORBS2 SPEN SPRR1B SPRR2A SPRR2D SPRR2E SPRR2F TNFAIP2
